Paper: PMC11377377
Gene lists read by software from the paper's tables and supplementary files (Rummagene). Names were converted to human gene symbols, whatever the organism studied; row order is not kept.

Column: 262_2024_3799_MOESM1_ESM.xlsx-DP_vs_DN_DEGs-Significantly_differentially_expressed_genes_between_DP_and_DN_OAC_TILs
Genes (363): AADAC ABITRAM ACTL6B ACY3 ADAM8 ADARB1 AGFG1 AGR3 AGTRAP AIF1 AJUBA AKR1C3 ALS2 AMPH ANKRD13B ANKS6 ANOS1 ANXA10 APCDD1L APOBEC3B AQP2 ARMC3 ARMH1 ARNT ARRB1 ARRDC2 ARV1 ASB1 ASB16 ASNSD1 ATG9B ATXN7 AXIN1 BCAS1 BCS1L BET1L C1orf116 CAAP1 CACNA2D3 CBLC CCL26 CD200R1 CD2AP CDA CDK16 CDX2 CEP126 CERCAM CETN2 CHRM3 CIDEA CKMT1A CLCN4 CLEC1B CLK2 CLMB CLXN CMIP COG2 COPG2 COPS3 CPA5 CRABP2 CSNK1G3 CSPG4 CST6 CTSV CXCL13 CYP2S1 CYP39A1 DARS2 DBF4B DCTPP1 DCXR DDAH1 DEFB1 DEPTOR DGKG DHX9 DIPK2A DOLK DPPA4 DRC9 DSCC1 DSG1 DSP DTHD1 DYNC2LI1 EBNA1BP2 EEF1AKMT3 EEIG2 EFNA1 EHF EIF3E EIF3L ELK4 EXOC3L1 EXOC8 FAM78A FANCF FARSA FAS FCGR3A FCGR3B FERMT1 FGFBP2 FLNC FMN2 FNBP1L FSD1 FUNDC2 FXYD7 FZD4 GABRB3 GADD45A GALNT16 GINS1 GLT1D1 GMCL1 GNA11 GNGT1 GON4L GPR180 GPR68 GRIPAP1 GRK6 GUCY2C HEG1 HEYL HIGD1B HLA-DOB HRK HS3ST5 HSD17B7 HSH2D HYI ICAM2 IER3 IFNLR1 IKZF3 IL13RA1 IL18 IL20RB ILRUN INSYN2A ISY1 ITFG1 IYD JAGN1 JRK KANK1 KCNE1 KCNIP3 KDM4A KHDC1 KIAA2013 KLF5 KLHL15 KLK6 KMT2D KRT7 LAMB3 LDLRAD3 LIAS LIFR LIG1 LIPC LRRC57 LY96 MAFB MAL2 MAP3K2 MAP3K3 MATN1 MAVS ME1 MFAP4 MIB2 MMACHC MMRN1 MOSPD2 MRPL12 MRPL14 MRPS10 MRPS22 MRTO4 MTHFSD MYCBPAP NAALADL1 NAPB NDUFS4 NELL2 NES NEUROD1 NEUROD2 NFKB1 NGRN NHSL2 NIPAL4 NIPSNAP3B NKIRAS1 NKIRAS2 NOS1AP NTN4 NUP210 NUP50 NXPE1 ODC1 OGDHL OTUD1 OXLD1 PAIP2B PARP11 PCNT PDCD1 PDE1A PDE3A PDK2 PGAP1 PIGM PITX2 PKP3 PLEK PLEKHG4B PLPP5 PNLDC1 POGLUT1 POLR1E PPIP5K1 PPM1H PPP1R1B PPP1R3F PRDX1 PRELP PROS1 PRPF4 PRR15L PRSS22 PRSS8 PSMC3 PSMD3 PSMF1 PTPRS PUM3 QPRT RAB36 RABL6 RAMP1 RASL11A RB1 RETREG3 RGP1 RGR RHEBL1 RNASEH2A RNF207 RNF40 RPAP2 RPL36A RPRD1A RPS4Y1 RRAS RRM1 RRP1 RXFP2 SCARA3 SDHAF3 SDR42E2 SERPINB8 SERPINI1 SETD7 SFN SH3BP4 SHB SHOC2 SIGMAR1 SIPA1 SIRAL1 SLAIN1 SLC2A4RG SLC2A9 SLC35B4 SLC5A2 SLC60A1 SLC6A13 SLCO4A1 SLIT3 SLX4IP SMARCB1 SMIM24 SNAI2 SOS1 SPATA13 SRPX SRSF4 ST8SIA5 STK33 STK38L STYXL2 SYK TAB1 TADA1 TARBP2 TAT TCL1A TEKT5 TENM3 TF TFIP11 TGFA THAP4 THAP8 THBD TIMCC TIMP2 TMED8 TMEM106C TMEM11 TMEM126A TMEM203 TMEM219 TMEM234 TMEM273 TMEM37 TNFRSF18 TNFSF4 TNNI1 TOGARAM1 TP73 TRIM29 TSKU TSPAN2 TTYH2 TVP23A UBE2L6 UBE2T UBN2 ULK3 UTP14A VASH1 VIPR1 VPS37C VSX1 WDR46 WDR53 WFDC2 WHR1 WNT7A YIPF4 ZNF232 ZNF275 ZNF296 ZNF329 ZNF354A ZNF501 ZNF502 ZNF536 ZNF547 ZNF593OS ZNF727 ZNF839 ZSCAN29 ZUP1

Column: 262_2024_3799_MOESM1_ESM.xlsx-DP_vs_DN_DEGs-Unnamed_1
Genes (363): AADAC ABITRAM ACTL6B ACY3 ADAM8 ADARB1 AGFG1 AGR3 AGTRAP AIF1 AJUBA AKR1C3 ALS2 AMPH ANKRD13B ANKS6 ANOS1 ANXA10 APCDD1L APOBEC3B AQP2 ARMC3 ARMH1 ARNT ARRB1 ARRDC2 ARV1 ASB1 ASB16 ASNSD1 ATG9B ATXN7 AXIN1 BCAS1 BCS1L BET1L C1orf116 CAAP1 CACNA2D3 CBLC CCL26 CD200R1 CD2AP CDA CDK16 CDX2 CEP126 CERCAM CETN2 CHRM3 CIDEA CKMT1A CLCN4 CLEC1B CLK2 CLMB CLXN CMIP COG2 COPG2 COPS3 CPA5 CRABP2 CSNK1G3 CSPG4 CST6 CTSV CXCL13 CYP2S1 CYP39A1 DARS2 DBF4B DCTPP1 DCXR DDAH1 DEFB1 DEPTOR DGKG DHX9 DIPK2A DOLK DPPA4 DRC9 DSCC1 DSG1 DSP DTHD1 DYNC2LI1 EBNA1BP2 EEF1AKMT3 EEIG2 EFNA1 EHF EIF3E EIF3L ELK4 EXOC3L1 EXOC8 FAM78A FANCF FARSA FAS FCGR3A FCGR3B FERMT1 FGFBP2 FLNC FMN2 FNBP1L FSD1 FUNDC2 FXYD7 FZD4 GABRB3 GADD45A GALNT16 GINS1 GLT1D1 GMCL1 GNA11 GNGT1 GON4L GPR180 GPR68 GRIPAP1 GRK6 GUCY2C HEG1 HEYL HIGD1B HLA-DOB HRK HS3ST5 HSD17B7 HSH2D HYI ICAM2 IER3 IFNLR1 IKZF3 IL13RA1 IL18 IL20RB ILRUN INSYN2A ISY1 ITFG1 IYD JAGN1 JRK KANK1 KCNE1 KCNIP3 KDM4A KHDC1 KIAA2013 KLF5 KLHL15 KLK6 KMT2D KRT7 LAMB3 LDLRAD3 LIAS LIFR LIG1 LIPC LRRC57 LY96 MAFB MAL2 MAP3K2 MAP3K3 MATN1 MAVS ME1 MFAP4 MIB2 MMACHC MMRN1 MOSPD2 MRPL12 MRPL14 MRPS10 MRPS22 MRTO4 MTHFSD MYCBPAP NAALADL1 NAPB NDUFS4 NELL2 NES NEUROD1 NEUROD2 NFKB1 NGRN NHSL2 NIPAL4 NIPSNAP3B NKIRAS1 NKIRAS2 NOS1AP NTN4 NUP210 NUP50 NXPE1 ODC1 OGDHL OTUD1 OXLD1 PAIP2B PARP11 PCNT PDCD1 PDE1A PDE3A PDK2 PGAP1 PIGM PITX2 PKP3 PLEK PLEKHG4B PLPP5 PNLDC1 POGLUT1 POLR1E PPIP5K1 PPM1H PPP1R1B PPP1R3F PRDX1 PRELP PROS1 PRPF4 PRR15L PRSS22 PRSS8 PSMC3 PSMD3 PSMF1 PTPRS PUM3 QPRT RAB36 RABL6 RAMP1 RASL11A RB1 RETREG3 RGP1 RGR RHEBL1 RNASEH2A RNF207 RNF40 RPAP2 RPL36A RPRD1A RPS4Y1 RRAS RRM1 RRP1 RXFP2 SCARA3 SDHAF3 SDR42E2 SERPINB8 SERPINI1 SETD7 SFN SH3BP4 SHB SHOC2 SIGMAR1 SIPA1 SIRAL1 SLAIN1 SLC2A4RG SLC2A9 SLC35B4 SLC5A2 SLC60A1 SLC6A13 SLCO4A1 SLIT3 SLX4IP SMARCB1 SMIM24 SNAI2 SOS1 SPATA13 SRPX SRSF4 ST8SIA5 STK33 STK38L STYXL2 SYK TAB1 TADA1 TARBP2 TAT TCL1A TEKT5 TENM3 TF TFIP11 TGFA THAP4 THAP8 THBD TIMCC TIMP2 TMED8 TMEM106C TMEM11 TMEM126A TMEM203 TMEM219 TMEM234 TMEM273 TMEM37 TNFRSF18 TNFSF4 TNNI1 TOGARAM1 TP73 TRIM29 TSKU TSPAN2 TTYH2 TVP23A UBE2L6 UBE2T UBN2 ULK3 UTP14A VASH1 VIPR1 VPS37C VSX1 WDR46 WDR53 WFDC2 WHR1 WNT7A YIPF4 ZNF117 ZNF232 ZNF275 ZNF296 ZNF329 ZNF354A ZNF501 ZNF502 ZNF536 ZNF547 ZNF727 ZNF839 ZSCAN29 ZUP1

Column: 262_2024_3799_MOESM1_ESM.xlsx-TIM3_LAG3_vs_DP_DEGs-Significantly_differentially_expressed_genes_between_TIM3_LAG3_and_DP_OAC_TILs; 262_2024_3799_MOESM1_ESM.xlsx-TIM3_LAG3_vs_DP_DEGs-Unnamed_1
Genes (410): ABCA3 ABHD12 ACTL6B ACY3 ADM ADORA2B AGFG1 AGPAT1 AGTRAP AIPL1 AKAP12 ALDH1B1 AMMECR1 AMOTL1 ANKRD23 ANKRD35 ANO10 AOC3 APCDD1L APOBEC3B AQP1 ARRB1 ATF6B ATRN BABAM1 BAIAP2L2 BANK1 BANP BCL3 BGN BHMT2 BIK BMP1 BMP7 BRD1 BRINP2 BSPRY BTBD19 C18orf32 C19orf84 C1orf116 C1orf35 C6orf132 C6orf136 CABP5 CASD1 CCDC157 CCN1 CD1A CD200R1 CDA CDCP1 CDH1 CDKN2C CEBPG CENPB CES5A CFH CHAC1 CHDH CHMP3 CIBAR1 CIDEA CLEC1B CLIP3 CMTM8 CNNM3 COL6A1 COQ10A COQ5 CPA5 CRABP2 CREB3L3 CRIP2 CRPPA CSPG4 CTNND1 CTTNBP2NL CWF19L1 CXCL14 CXCL6 CYP39A1 DEFB1 DENND11 DERL3 DIO2 DLL4 DNAAF19 DOLK DSCAML1 DSCC1 DSG1 DUOXA2 DUSP7 EBNA1BP2 ECM1 EDN1 EEF1AKMT3 EGFL6 EMC9 EMP1 ENG EPN2 ERCC6L ERMAP ERRFI1 EXOC3L1 EXOC8 F11R FAHD1 FAM111A FAM171B FAM81A FASTKD5 FBXL2 FBXO24 FES FGFBP2 FLNC FN1 FN3K FOLR2 FREM1 FXYD6 FZD3 GABRB3 GFAP GINS1 GJA4 GNAQ GNPAT GPA33 GPR137B GPR68 GRB7 GREM1 GRIPAP1 GUCY1B1 GUCY2C GULP1 H2BC11 H2BC15 H2BC9 HELZ2 HERC6 HEY1 HOXA3 HPS6 HS1BP3 HSPBAP1 HTATSF1 HYAL2 HYAL3 HYI ICA1 ICAM2 IGFBP2 IGFBP3 IGFBP6 IL13RA2 IL20RB IL22RA1 IL31RA INSYN2A IQCF1 IRAG1 IRX2 ITFG1 ITGA6 ITPRID1 JAG1 JAGN1 KCNE1 KCNJ8 KCTD11 KCTD9 KIAA2013 KIF15 KLF8 KLHL21 KLHL25 KLHL29 KLHL7 KLK10 KLK6 KRABD5 KRT23 KRT78 LAMC1 LCA5 LIPC LOX LRAT LRATD1 LRRC1 LSS LTBP2 LTO1 LUM LYSMD2 MAFB MBTPS2 MFAP2 MMP11 MMP2 MROH2A MTHFSD MTM1 MXRA8 MYCBPAP MYH8 MYO1A MYO1C NAALADL1 NCEH1 NECTIN1 NEUROD1 NEXN NHERF2 NIPAL4 NIPSNAP3B NKIRAS1 NOS1AP NOTCH4 NRXN1 NSUN3 NT5DC1 NXPE1 OGDHL OIP5 OLFML2B OLFML3 OPN3 OR2A5 OTUD1 OTULIN OXLD1 PADI2 PAQR9 PARP16 PCDH17 PDK2 PDLIM1 PDPN PDZK1IP1 PGAP6 PHETA2 PHF13 PITX2 PLAU PLCL1 PLCL2 PLD2 PLOD2 PLXNA1 PMCH PNLDC1 PODN POGLUT1 POLR1E PPL PPP1R1B PPP1R3F PRCD PRDX4 PRKAR1B PROCR PRPH2 PRR27 PRR29 PTGIR PTGR2 PTN PYCR3 RABL2A RABL6 RAD54L RAD9B RAI1 RAMP2 RARRES1 RARRES2 RARS2 RASL12 RCAN2 RFX6 RGP1 RGS5 RHBDD1 RHEBL1 RNF214 RNF25 RORB RP1L1 RRAS RXFP2 RXYLT1 S100A16 SAA2 SCARA3 SCOC SDC2 SDCBP2 SDHAF3 SDR16C5 SEC31A SERPINB8 SERPINF1 SERPINI1 SETD1B SFXN4 SGSH SH2D1B SH3BP4 SH3GLB2 SIK2 SLAIN1 SLC22A17 SLC2A9 SLC35B3 SLC38A10 SLC3A1 SLC52A3 SLC6A13 SLITRK6 SMAD7 SMDT1 SMIM29 SNAI2 SNAPIN SNCAIP SNX18 SNX9 SOD3 SPA17 SPARC SPRY2 SRGAP2 SSPN ST6GALNAC4 STOML1 STRA6 SYNPO SYT5 TAC3 TBC1D8B TDO2 TF TGFBI TGFBRAP1 THBS3 THEMIS2 TIMM44 TKFC TMCC1 TMEM154 TMEM176A TMEM176B TMEM250 TMEM47 TMTC3 TNFRSF21 TNS4 TPD52L1 TPM2 TPPP3 TRADD TRIM32 TRIM54 TRIP10 TRMT10B TSPAN12 TSPAN2 TTLL12 TTYH2 UMAD1 UTP15 VAT1 VIPR1 WDR25 WLS WNT7A WWP1 XRCC2 ZBTB7C ZCCHC18 ZDHHC3 ZFTA ZFY ZFYVE1 ZNF185 ZNF263 ZNF296 ZNF347 ZNF395 ZNF438 ZNF446 ZNF483 ZNF501 ZNF547 ZNF597 ZNF605 ZNF614 ZNF654 ZNF746 ZNF783 ZNF821 ZNF841 ZNRD2 ZSCAN30
